Source: Rummagene, which extracts columns of genes from supplementary tables. Genes are given as human symbols even where the study used another organism, and not in the table's order.

Genes (7): KRT5 ALDH1A1 CD44 KRT14 EGFR ERBB2 CD24
Column: 10549_2013_Article_2591.pdf-0-Antibody_against; 10549_2013_Article_2591.nxml--Antibody_against
Caption: 8. Four μm sections were cut and immunohistochemical staining for ER, PR, HER2, CK5, CK**1**  Summary of antibodies and their conditions of useERPRHER2CK5CK14EGFRKi67ALDH1CD44CD24

Paper: PMC3706716
